Gene lists read by software from the paper's tables and supplementary files (Rummagene). Names were converted to human gene symbols, whatever the organism studied; row order is not kept.

Genes (20): ABI2, AMBRA1, ANAPC7, ANP32E, CLN8, CSNK1G2, DIP2C, EIF4EBP2, FAAP100, MAPKAP1, MCCC1, MMEL1, MPPED1, PBX4, PLEKHG2, PRR12, RPTOR, SLC5A6, STK10, TTLL12
Column: 12864_2025_Article_11406.nxml-Table_2-Gene_symbol

Genes (18): ATRAID, C2orf92, CACNA1C, CTTN, DNHD1, EPHB2, HLA-DQB1, INTS14, KCNG2, LMF1, PELI2, PPP6R1, SH2B3, SPIRE1, TMEM204, TNFSF8, TTLL4, USP39
Column: 12864_2025_Article_11406.nxml-Table_3-Gene_Symbol

Genes (20): C2, CFAP45, CPEB1, DENND4B, FCGR3A, LAMC3, MTRR, NANOS3, PCDH9, PLEKHG5, PRKG1, PTPRN, RAD51, RUNX2, SMOC2, SUN2, TAFA5, TCERG1, TDRKH, TMPRSS7
Column: 12864_2025_Article_11406.nxml-Table_4-Gene_Symbol

Paper: PMC11963332
